Paper: PMC3658270
Source: Rummagene, which extracts columns of genes from supplementary tables. Genes are given as human symbols even where the study used another organism, and not in the table's order.

Column: msb201315-s6.xlsx-Sheet1-Supplementary_Table_4_Transcription_factors_from_TRANSFAC_database_used_for_construction_of_gene_modules_and_transcriptional_regulatory_programs
Caption: Supplementary Table 4
Genes (394): CREG1, FOXP1, PBX2, BAZ1A, HIVEP1, RPL7, BAZ1B, NFKBIA, RUVBL2, ETS1, SOX5, NR4A3, ARID5B, BAG1, MED21, GTF2IRD1, SSRP1, XBP1, CTBP2, FOS, CBFA2T3, ENY2, PATZ1, KDM6A, BRD8, ELK3, ETV5, CARM1, TLK1, CBX4, HDAC6, MACROH2A1, IRF5, STAT3, RBBP4, SP100, ZHX2, FOSB, GADD45A, ACTL6A, MECOM, PHB2, PCGF2, HIVEP2, TMF1, STAT2, LYL1, RREB1, LPP, MYCN, TCF7, RERE, MYBL1, TBX6, ZEB1, SMAD7, NFYB, BCL11A, NR4A1, NSD2, E2F3, STAT6, BRD7, CLOCK, NFIC, SUV39H1, HOXA5, NFE2, LEF1, CCNT2, TAF4B, HDAC1, CDK8, TARDBP, RB1, ZBTB33, TRPS1, BCL3, SPI1, SUPT16H, BCOR, PHF1, SKIL, BCL6, HMGB2, POU2F1, SUV39H2, SOX4, TLE5, KMT5A, NFATC3, REST, FUBP1, BACH2, TFB2M, KDM5D, CTCF, TFAM, TAF11, SMARCB1, SMARCD1, FOXO1, CHD3, GATA1, JMJD1C, EGR2, CHD7, TRAF4, KMT2A, TRIP11, ATAD2, NFAT5, HLF, VEZF1, POLR2J, SLC25A37, TSC22D1, NR1D2, ATF6, TFB1M, MLXIP, ITGB3BP, SUZ12, PML, AFF1, CBX7, E2F8, FOXJ2, MEF2D, MXD4, PBRM1, MEIS1, ASF1A, HCFC1, ZNF268, ELK4, PRMT5, REL, HIF1A, EZH2, KLF6, TAF1A, TRIM14, CEBPA, ETV6, NR3C1, CUX1, RALGAPA1, BRCA1, RUVBL1, ID3, TFAP4, GABPB1, EGR3, RUNX3, SMARCA2, JUN, ARID3B, KLF7, TRIM28, CDKN1A, CHD9, MAZ, ZNF22, MYB, MLLT3, HDAC5, CEBPZ, CEBPB, ELF4, NCOA3, KAT6B, HMGN5, PBX3, IRF1, KLF9, CBY1, ZBTB7B, UTY, TLK2, IKZF1, CREBL2, ZBTB18, MED14, RBL2, IRF8, TSPYL2, TGIF1, POU2AF1, SATB1, STAT5B, RFX5, ARID4B, IKZF2, NFATC1, POLR1B, RARA, RXRA, NCOA4, NFKBIE, SNAPC3, PKNOX1, NKRF, MAFB, NPAS2, SALL2, SMAD1, NSD3, STAT1, RCBTB1, GTF2B, CBX1, RBPJ, POLR2B, IRF4, YBX3, FUS, FOSL2, KDM5B, CBX5, HDAC4, TAF2, ETS2, ZBTB16, HIVEP3, KLF12, IKZF3, BTAF1, HOXA9, AHR, E2F6, USP16, PBX1, IRF2, MED24, USP22, CAT, ARID5A, E2F1, GTF2I, NR3C2, FOXN3, POU6F1, KLF2, TRERF1, GATA3, TFEC, TRIP13, ZMYND11, JUND, NFYA, YEATS4, HES1, YBX1, TFEB, CEBPG, STAT4, CREB3L2, TCF4, ZFHX3, ASH2L, DNMT1, HHEX, ERG, BHLHE41, ID2, EZH1, MED13, STAT5A, MYCBP, CREM, TBX21, HNRNPAB, SMARCC1, ZBTB7A, TOX, MEF2C, MED7, HDAC3, HDAC2, NFIX, E2F2, PIAS3, RFX3, ASF1B, KLF3, RNF2, FHL2, SMARCE1, ZNF318, ESR1, BACH1, SPIB, GTF2H2, EED, LRRFIP1, NR2C1, PADI4, BCL11B, MTF2, BMAL1, LMO2, RUNX1, THRA, ZNF281, ZNF35, HDAC9, SMARCA5, BCLAF1, ABLIM1, MED13L, HBP1, SMARCD2, KDM6B, TFDP2, FOXM1, MNAT1, MAF, VDR, MTA1, HMGN3, ARID4A, PLAG1, PNN, MSL3, KLF10, MAX, DMTF1, RBBP7, SMYD3, ASH1L, KLF4, RB1CC1, ASCC1, UTP3, POU2F2, DACH1, NR4A2, MORF4L2, TAF9, RORA, ARID3A, AR, CIITA, TDG, COPS2, SUB1, GFI1, MYC, MACROH2A2, TCF12, HIF3A, MBD2, BRCC3, SRF, ZNF410, TCF7L2, FOXO3, TFDP1, JUNB, FLI1, E2F5, ZNF175, SP110, PHF21A, SOX13, GATA2, SREBF2, TSC22D3, CITED2, NAB1, IRF7, ZEB2, HAT1, SP4, HOXA7, NPM1, BHLHE40, MEF2A, SMAD3, HMGB1, SAP18, NFIL3, EGR1, ETF1, NOTCH3, SMAD5, CHD1, IRF9, TRIM13, NFKB1, DDX3X, HSF2, CBX3
